Paper: PMC4807092
Gene lists read by software from the paper's tables and supplementary files (Rummagene). Names were converted to human gene symbols, whatever the organism studied; row order is not kept.

Column: pone.0152574.s006.xlsx-Sheet1-ACVR1B
Caption: from four “regional” samples of each tumor type were called by MuTect and LoFreq (**S3 Table**)  The list of identified SNV.(XLSX)  Click here for additional data file
Genes (154): ASXL1 IRS2 CCN6 FLT1 GNAS PKHD1 PALB2 PPP2R1A PRKAR1A CUL4B BCL2 DDR2 EPHA6 CBL FGFR2 LRP1B JAK3 PDGFRA IKZF1 IL7R TSHR APC XRCC3 EP300 RNF43 PARP3 NOTCH1 CSF1R TET2 SMARCA4 FANCA KMT2A PARP1 FGFR4 CCND3 DNMT1 KDM5A PIK3CG CDH5 HSP90AA1 EPHB1 ADGRA2 DAXX PTPRD FANCI LTK NOTCH3 ALOX12B SMAD2 AR ATM CDH1 NTRK1 BRCA2 PMS2 PAK5 EPHA7 IKBKE ATR CHUK NSD1 FGF23 MUTYH HLA-A FANCM MYC SPEN MTOR HNF1A PARP4 CHEK2 CDH20 PDGFRB DNMT3A AXIN1 ERBB4 ROS1 RPTOR FANCD2 NCOR1 APCDD1 GATA2 CREBBP FLT3 BCL6 CTNNB1 RICTOR BAP1 BRIP1 BLM FAT3 PAK3 TBX3 RB1 ZNF217 ALK CCNE1 KAT6A KDR VHL IGF2R MAML1 DOT1L KDM6A PIK3R1 CDH2 KLHL6 BCL2A1 SETD2 STK11 CYP17A1 ATRX GRIN2A TNFRSF14 AURKA PLCG1 FANCC SH2B3 KMT2C NOTCH2 PTCH1 MYCN EGFR TP53 MAP3K1 BRCA1 DIS3 RET STAT4 PNRC1 SETBP1 ERBB2 FUBP1 PHLPP2 RAD51D LRP6 PIK3R2 GSK3B RAD54L ARID1B AURKB MLH1 EPHA3 BARD1 EPHB6 TSC1 TRRAP FLT4 NKX2-1 GATA3 EPHA5 CUL4A NOTCH4 MSH6

Column: pone.0152574.s006.xlsx-Colon_AF-Unnamed_4
Caption: from four “regional” samples of each tumor type were called by MuTect and LoFreq (**S3 Table**)  The list of identified SNV.(XLSX)  Click here for additional data file
Genes (102): NOTCH2 CYP17A1 SMAD2 ERBB4 VHL IRS2 RAD54L ADGRA2 RNF43 FGFR2 PLCG1 BAP1 EPHA3 DIS3 RPTOR NOTCH3 FLT3 FANCI GNAS BCL2 AR KAT6A ATRX BARD1 RET BRCA2 CCND3 FANCM TET2 RB1 DOT1L PKHD1 BCL6 TSC1 MAP3K1 SETBP1 CDH2 STAT4 CREBBP DNMT3A GATA3 ALK EPHB6 GSK3B PARP3 FAT3 EPHA7 PARP4 FANCD2 CCN6 EGFR FLT4 GATA2 KMT2A NOTCH4 MSH6 ATR FLT1 NTRK1 IGF2R HLA-A KDR PAK3 MTOR MYCN NCOR1 NSD1 TBX3 AXIN1 SPEN ATM FUBP1 AURKB PDGFRB PTPRD CDH20 TRRAP MAML1 KMT2C IKZF1 KDM6A EP300 ERBB2 SETD2 LRP1B TP53 DNMT1 LRP6 RICTOR EPHB1 PTCH1 NOTCH1 PIK3R1 CHUK CUL4A DDR2 PIK3R2 APC FGF23 BLM EPHA6 ALOX12B

Column: pone.0152574.s006.xlsx-Stomach_AF-Unnamed_4
Caption: from four “regional” samples of each tumor type were called by MuTect and LoFreq (**S3 Table**)  The list of identified SNV.(XLSX)  Click here for additional data file
Genes (61): IKZF1 NOTCH2 PAK3 FANCD2 TSHR SPEN CSF1R RICTOR RNF43 TNFRSF14 TET2 NOTCH1 TP53 EPHA6 LTK FANCA PKHD1 CDH1 FAT3 CCND3 BRCA2 PALB2 BARD1 AURKA SMARCA4 PTPRD NCOR1 PRKAR1A AXIN1 SETBP1 KMT2C IL7R PIK3R1 HNF1A PARP1 IKBKE KLHL6 XRCC3 AURKB NOTCH3 PIK3CG EGFR HLA-A ROS1 CUL4A RAD51D MAP3K1 EPHA5 DNMT1 PMS2 SETD2 ERBB2 EP300 PARP4 PDGFRA KDM5A ALK NOTCH4 APCDD1 IGF2R APC

Column: pone.0152574.s006.xlsx-Kidney_AF-Unnamed_4
Caption: from four “regional” samples of each tumor type were called by MuTect and LoFreq (**S3 Table**)  The list of identified SNV.(XLSX)  Click here for additional data file
Genes (48): IRS2 RNF43 FGFR4 RICTOR PTPRD PARP1 NCOR1 PAK5 ASXL1 NSD1 EGFR SMARCA4 IGF2R FLT3 MTOR PIK3CG JAK3 LRP1B TET2 CDH5 HLA-A SETBP1 ATRX FANCD2 NOTCH2 FLT4 BRCA1 HSP90AA1 PMS2 PARP4 FANCM MAML1 FAT3 TSC1 MLH1 BCL2A1 PKHD1 KMT2C APCDD1 NOTCH4 ALOX12B CHUK ROS1 BRCA2 TP53 PIK3R1 PLCG1 IL7R

Column: pone.0152574.s006.xlsx-Liver_AF-Unnamed_4
Caption: from four “regional” samples of each tumor type were called by MuTect and LoFreq (**S3 Table**)  The list of identified SNV.(XLSX)  Click here for additional data file
Genes (60): FANCM CSF1R PMS2 CHEK2 KDR TP53 MAP3K1 BLM PTPRD BRCA1 FANCC ROS1 FGF23 CBL PARP4 IKBKE DAXX LRP1B CUL4A PHLPP2 EP300 CDH5 APCDD1 FAT3 ERBB2 FANCD2 NSD1 PRKAR1A TET2 KDM5A FLT3 GATA2 KMT2C BRCA2 PARP1 PKHD1 ADGRA2 PIK3CG FLT4 NOTCH3 HLA-A HNF1A SETBP1 CTNNB1 TSHR SETD2 IGF2R ARID1B MSH6 ZNF217 KAT6A NOTCH4 LTK BRIP1 NOTCH2 DOT1L PAK5 MAML1 TRRAP TNFRSF14
